Paper: PMC10896008
Source: Rummagene, which extracts columns of genes from supplementary tables. Genes are given as human symbols even where the study used another organism, and not in the table's order.

Column: HEM3-8-e50-s004.xlsx-Feuil1-Unnamed_1
Genes (6): ARID1A EPHA7 FMN2 SYNE1 TNFAIP3 TNFRSF14

Column: HEM3-8-e50-s004.xlsx-Feuil1-Unnamed_7
Genes (13): BCL2 CARD11 CREBBP EP300 EZH2 FOXO1 KMT2D MEF2B MYC SOCS1 STAT6 SYNE1 TP53
